Paper: PMC13710148
Gene lists read by software from the paper's tables and supplementary files (Rummagene). Names were converted to human gene symbols, whatever the organism studied; row order is not kept.

Column: mmc4.xlsx-Table_S3-Patient_ID
Genes (5): ASCL1 INSM1 NEUROD1 POU2F3 YAP1

Column: mmc6.xlsx-Table_S5-Unnamed_12
Genes (310): ASCL1 ASCL2 ATF1 ATF2 ATF3 ATF4 ATF7 ATOH1 BACH1 BACH2 BARX1 BATF BCL11A BCL6 BHLHA15 BHLHE40 BHLHE41 BMAL1 CDX2 CDX4 CEBPA CLOCK CREB5 CRX CTCF CTCFL CUX1 CUX2 DDIT3 DLX1 DLX2 DLX3 DLX5 DMRT1 DMRTB1 DUX4 E2F1 E2F3 E2F4 E2F6 E2F7 EBF1 EBF2 EGR1 EGR2 EHF ELF1 ELF3 ELF4 ELF5 ELK1 ELK4 EN1 EOMES EPAS1 ERG ESRRB ETS1 ETV1 ETV2 ETV4 FLI1 FOS FOSL1 FOSL2 FOXA1 FOXA2 FOXA3 FOXD3 FOXF1 FOXH1 FOXK1 FOXK2 FOXL2 FOXM1 FOXO1 FOXO3 FOXP1 GABPA GATA1 GATA2 GATA3 GATA4 GATA6 GFI1B GFY GLI2 GLI3 GLIS3 GRHL2 GSC HAND2 HIC1 HIF1A HINFP HLF HNF1A HNF1B HNF4A HOXA1 HOXA10 HOXA11 HOXA13 HOXA2 HOXA9 HOXB13 HOXB4 HOXC9 HOXD10 HOXD11 HOXD12 HOXD13 IRF1 IRF2 IRF3 IRF4 IRF8 ISL1 JUNB JUND KLF1 KLF10 KLF14 KLF3 KLF4 KLF5 KLF6 KLF9 LEF1 LHX1 LHX2 LHX3 LHX9 MAFA MAFB MAFF MAFK MAX MAZ MEF2A MEF2B MEF2C MEF2D MEIS1 MITF MNT MYB MYBL1 MYBL2 MYF5 MYNN MYOD1 MYOG NANOG NEUROD1 NEUROG2 NF1 NFE2 NFE2L2 NFIL3 NKRF NKX2-1 NKX2-2 NKX2-5 NKX3-1 NKX3-2 NKX6-1 NPAS2 NPAS4 NR1H4 NR2C2 NR2F6 NR4A1 NR5A2 NRF1 OLIG2 ONECUT1 OTX2 PAX5 PAX6 PAX7 PAX8 PBX1 PBX2 PBX3 PDX1 PGR PHOX2A PHOX2B PITX1 PKNOX1 POU2F3 POU3F2 POU3F3 POU5F1 PPARA PRDM1 PRDM10 PRDM14 PRDM15 PRDM9 PROP1 PTF1A RARA RARG REPIN1 RFX1 RFX2 RFX5 RFX6 RORA RORC RUNX1 RUNX2 SCRT1 SF1 SIX1 SIX2 SIX4 SMAD2 SMAD3 SMAD4 SNAI1 SNAI2 SOX10 SOX15 SOX17 SOX2 SOX21 SOX3 SOX4 SOX6 SOX7 SOX9 SP1 SP2 SP5 SPDEF SPI1 SPIB SREBF2 STAT1 STAT3 STAT4 STAT6 TBR1 TBX20 TBX21 TBX5 TBX6 TCF12 TCF21 TCF3 TCF4 TCF7 TEAD1 TEAD2 TEAD3 TEAD4 TFE3 TGIF1 TGIF2 THAP11 THRA THRB TP53 TP73 TRPS1 TWIST1 TWIST2 USF1 USF2 VDR WT1 YY1 ZBTB12 ZBTB18 ZBTB33 ZEB1 ZEB2 ZFP3 ZFP57 ZFX ZIC1 ZIC2 ZIC3 ZKSCAN1 ZNF136 ZNF16 ZNF165 ZNF189 ZNF263 ZNF264 ZNF317 ZNF322 ZNF341 ZNF382 ZNF41 ZNF415 ZNF416 ZNF467 ZNF519 ZNF528 ZNF669 ZNF675 ZNF692 ZNF7 ZNF711 ZNF768 ZSCAN22

Column: mmc7.xlsx-Table_S6-Cluster_1_SCLC-IM
Genes (121): ABHD6 ABLIM2 ACAA1 ACER2 ACOT9 ACVR2B AGFG2 ALDH1L2 ANGPTL6 APLN APOBEC3C APOBEC3D ARHGAP30 ARHGDIB ARHGEF3 ARID5A ARV1 ATAT1 AUNIP B4GALT1 B4GALT5 BCL3 BLVRA BRD4 CAB39L CARD11 CCDC186 CD74 CDCP1 CDH26 CFAP54 CGREF1 CHP1 CLCN4 CLEC17A CNPPD1 COX19 CPNE2 CTSB CYB5D1 DDX60 EGR1 ENPP6 ERVMER34-1 ETV7 FNDC3A FREM1 HCLS1 HEMK1 HIGD1C HLA-A HLA-B HLA-C HLA-F IL17RD IRF1 ITGAL JAK2 KLHL18 LGMN LTF MMP25 MREG MRPL30 MT4 MVB12A MVD MYCBP NAPSA NEDD9 NEFL NES NLRC5 PARP12 PHETA1 PIK3AP1 PLEKHA2 POPDC1 PPP1R7 PRKAR2B PSMB9 RAD9B RASAL3 RHBDF2 RHBDL2 RHOC RIIAD1 RLF ROM1 SCIMP SEMA7A SERPINB1 SIX5 SLC25A10 SLC61A1 SLFN12L SMAP2 SNIP1 SOCS1 SOX12 SP100 SP110 SRF STAT5A STIMATE TAP1 TAP2 TAPBP TATDN2 THEMIS2 TINAGL1 TMC6 TOP1MT TPRX1 TRPV3 TSC22D4 TWF2 ZNF23 ZNF429 ZNF703 ZNF773

Column: mmc7.xlsx-Table_S6-Cluster_2_SCLC-SL
Genes (268): ABCE1 ABCF2 ACSS2 ADM AEN AGRN AHCY AHNAK AKTIP ALDH18A1 AP5B1 ATP5F1B ATP5MC3 ATP6V1C2 AURKAIP1 B3GALT6 B4GAT1 BARX1 BCL11A BEST1 BTF3 C11orf98 C1QBP CBR1 CCDC87 CCN2 CCT2 CD44 CD63 CDC20 CDK5 CEBPB CHST1 CHST2 CLUH CNOT12 COL3A1 CPTP CTNND1 CTPS1 CTR9 CYB561 DBI DCP2 DDX28 DGKZ DHCR24 DPH2 DSG2 DUS1L DUSP23 DVL1 EEF1B2 EEF1G EIF4A1 ELF3 EMC6 ENO1 EPHA4 EVPL FAM117A FAM53C FASN FAU FBXL14 FBXW5 FCHSD1 FKBP4 FMNL2 FNBP1 FOXJ1 FOXO6 FTH1 FTL GABARAPL1 GAPDH GCHFR GCNT2 GFOD1 GID8 GPR143 GRHL1 GRN GSN GSTP1 HENMT1 HPDL HPS6 HSP90AA1 HSP90AB1 HSPA5 HSPA6 HSPA8 HSPD1 HSPE1 HTATIP2 IMP4 IRAK3 KAT2A KCNMB4 KCTD1 KDM4A KRT7 KTI12 LAMC1 LAMTOR2 LDHA LDHB LENEP LSM10 MARS2 MED8 MRPL16 MRPL17 MRPS12 MRPS24 MRPS7 MRTO4 MT1E MT2A MYCL N4BP3 NAA10 NAB2 NAT9 NCKAP5 NDUFB11 NFE2L1 NFKB2 NHLRC1 NLRP1 NME1 NOC2L NOLC1 NOP10 NOP16 NPM3 NPTX1 ODC1 OXLD1 PABPC4 PARD6A PARD6B PARVA PBXIP1 PCDHB13 PDIA4 PHB1 PLXDC2 POLR2L PPM1H PPP1R14B PRDX1 PRKAA2 PSMA7 PSMB4 PSMB6 PSMD2 PTGES2 PTPRJ PYCR1 PYURF QSOX1 RAC3 RASAL1 RASSF7 RBM38 RCC1 REEP5 RELL2 REPIN1 REXO4 RFX5 RGS2 RGS5 RHBDD1 RNF181 RPL10L RPL12 RPL13A RPL19 RPL23 RPL23A RPL26 RPL27 RPL27A RPL3 RPL32 RPL34 RPL35 RPL35A RPL38 RPL4 RPL5 RPL6 RPL7A RPLP0 RPLP2 RPP25L RPS10 RPS12 RPS13 RPS14 RPS18 RPS24 RPS26 RPS8 RPSA RRAS2 RRS1 RSAD1 SERPINH1 SF3B5 SFT2D2 SLC25A5 SLC2A1 SLC30A1 SLC43A3 SLC50A1 SMAD1 SOD1 SOX21 SPINT1 SREBF1 SSRP1 TGIF1 THAP11 TIMCC TIMM10 TLE1 TMEM177 TMEM256 TMEM51 TOMM40L TPI1 TPRG1L TRIAP1 TRIB1 TRIB2 TRIM38 TRIM68 TSEN34 TSSC4 TVP23C TWF1 UBA52 UBC UFC1 UNC119 UQCRQ UROD VPS18 VPS28 WIPF1 WNT5B XTBD1 YBX1 YDJC ZACN ZDHHC5 ZFYVE19 ZHX2 ZNF408 ZNF470 ZNF503 ZNF593 ZNF697 ZNF783

Column: mmc7.xlsx-Table_S6-Cluster_3_SCLC-NE
Genes (137): ADCY2 ANKRD18A ANO4 ARMC2 ATP2B3 ATP4B AURKC BAHCC1 BCL11B BRINP1 CACNA1A CADM2 CD5 CDH20 CDHR2 CDK5R2 CHRD CNTNAP5 COL22A1 CTXN1 DAND5 DCX DGKB DLK1 DNER DSCAML1 EEF1A2 ELN ENTPD2 FAM110B FBN3 FBXL7 FLRT1 FMN2 FSCN2 GABRB3 GAD2 GAS6 GLB1L3 GPR173 GPR87 GRIP1 GRM2 HOXA10 HOXA4 HOXA9 HRH3 HSD11B1L HSD17B14 ID4 IFITM10 INSR ISLR2 ITGB1BP2 KCND3 KCNH5 KIAA0319 KIF1A LFNG LHX2 LSAMP MACROD1 MAGED4 MAGED4B MAN1C1 MAP3K12 MPPED1 MT-ND1 MT-ND5 MYO3A NALF1 NLGN1 NR2F1 NRXN3 NTN3 NWD1 OPRL1 PCBD2 PCDH17 PCP4 PCSK1 PCSK2 PDE1A PHACTR1 PIANP PLEKHG4B PNMA2 PNMA6A PRKD1 PRRT2 PSAT1 PTMS PTPRN PTPRS RBFOX1 RFX2 RGS7 RHCG RHOJ RIPPLY3 RUNX1T1 SCGB2B2 SEMA6D SHC2 SHD SHOX2 SIX2 SIX3 SLC18A1 SLC35F3 SLCO4C1 SMIM17 ST8SIA5 STAP2 STK32A STXBP5 SYN3 TIMP3 TLCD3B TMEM130 TMEM190 TMEM255B TMEM278 TPH1 TRIM61 TRMT9B TRPM3 TSSK3 UBE2QL1 WFIKKN1 XKR5 YJEFN3 ZDHHC22 ZIC5 ZNF334 ZNF358 ZNF574

Column: mmc9.xlsx-Table_S8-Neuronal_PMID_40307487
Genes (200): ADAM22 ADAMTS18 ADD2 ADGRB3 AFF3 AKT3 AMBN ANKDD1A APBA2 APELA AQP4 ARHGAP28 ASXL3 BACH2 BCL2 BEST3 BMP5 BMP6 BMP8B BRICD5 BRIP1 C18orf54 CACNA2D2 CALML3 CAMK4 CARMIL2 CBLN2 CCDC171 CCDC3 CCDC74B CCM2L CCNE2 CD5 CDC20B CEP152 CH25H CHN1 CHRNA3 CLIP3 CLSTN2 CNR1 CNTLN CRMP1 CRTAC1 CTNNA2 CYTL1 DBH DCX DLGAP1 DLX1 DLX2 DLX3 DLX4 DMRTA2 DOCK3 DPF1 DPP6 DPYSL5 DRAXIN DTNA E2F1 EFHD1 ELMO1 EML5 EMX2 ENOX1 ENTREP2 ERBB4 ERC2 FAM13C FBXO15 FBXO43 FGF3 FHOD3 FLI1 FNDC5 FST FZD1 GALNT16 GAS1 GPR137C GPRASP1 GREB1 GRP HCN3 HES5 HEY2 HEYL HFM1 HMCN1 HOXD10 HOXD13 HOXD9 HPCAL4 HS3ST3B1 IGDCC3 IGSF21 INSM2 IQCH JAKMIP2 JAKMIP3 KCNB1 KCND2 KCNF1 KLHL14 KSR2 LGI2 LHX1 LHX2 LIN52 LINGO1 LOXL3 LRCH2 LRRC3B LZTS1 MAPK4 MAPK8IP1 MAPT MEGF11 MFAP4 MFNG MKRN3 MMP24 MORC1 MTCL3 MYH7B MYO3A NELL2 NETO1 NGFR NKX2-5 NLGN4X NLRP11 NPTX1 NR2C2 NTM NXPH3 OLFM1 OLIG1 OPRL1 OSBPL6 OTUD7A PAK3 PALM PHACTR1 PHF21B PHYHIPL PI15 POU3F1 POU3F2 PRKCQ PSTPIP1 RAB39A RASL11B RBM20 RECK RHBDL3 RHEBL1 RHOH RNF182 ROBO2 RPRM SARDH SAXO2 SCGB1D2 SCN1A SCN8A SEPTIN3 SEPTIN4 SFRP5 SIT1 SKIDA1 SLC12A5 SLC35F1 SNX22 SPOCK1 SPTB SRRM4 SYT1 TENM3 TET1 THEMIS TIGD3 TLCD3B TM6SF1 TMEM100 TMEM121 TMEM151B TTBK2 WNT16 WNT5A ZAP70 ZBTB8B ZEB2 ZFHX4 ZMYND10 ZNF385B ZNF521 ZNF611 ZNF713

Column: mmc9.xlsx-Table_S8-Stemness_PMID_30996127
Genes (107): ACTRT3 ADH5 ALX1 APLP1 ARMC9 ARMCX2 ASCC3 ATP11C BBS9 BCKDHB BMPR1A BOD1 C14orf119 CCL26 CDC123 CDH6 CENPH CENPI CPSF3 DACT1 DCUN1D5 DDX1 DHX15 DIAPH3 DIMT1 DLGAP5 DNMT3B DPH3 DTD1 EIF2AK4 EIF2B3 ERCC2 FANCB FGF2 FST FZD2 GBE1 GDF3 GNL2 GPR176 GPX8 HAS2 HAT1 HAUS1 HAUS6 HDAC2 HDX HESX1 HMGA2 HTR7 IARS1 ICMT IGF2BP1 INHBE IPO5 KIF20A KIF7 LIN28B MED20 MIS18A MMADHC MRPL3 MSH6 MTHFD1L MTHFD2 MTREX MYCN NMNAT2 NREP ORC1 OSTC PAICS PDHB PFAS PLAA PLRG1 RAB3B RAD1 RARS1 RARS2 RIOK2 ROR1 RPF2 RRAS2 RTRAF SAMM50 SEC11A SIRAL1 SLC24A1 SLC25A3 SNRPD3 SNX8 SOHLH2 TBC1D16 TBCE TET1 TEX10 TM2D2 TRIM24 TRNT1 TRPC4 UBE2K UGGT2 UTP6 XPOT XRCC5 XXYLT1

Column: mmc9.xlsx-Table_S8-IL2_PMID_26771021
Genes (12): IL2 IL2RA IL2RB IL2RG JAK1 JAK3 LCK PTK2B SHC1 STAT5A STAT5B SYK

Column: mmc9.xlsx-Table_S8-IFN_gamma_PMID_28650338
Genes (10): CCR5 CXCL10 CXCL11 CXCL9 GZMA HLA-DRA IDO1 IFNG PRF1 STAT1

Column: mmc9.xlsx-Table_S8-NE50_PMID_29535911
Genes (50): ABCC3 AHNAK ANXA1 ARHGDIB ASCL1 BEX1 BSN CAV1 CAV2 CCN1 CCND1 CELF3 CHGA CHGB CRMP1 EMP1 EPHA2 IFITM2 IFITM3 INSM1 ITGB4 KIF1A KIF5C LGALS3 MYOF MYT1 PLAU PTGES RAB27B RTN1 RUNDC3A S100A10 S100A16 SCG3 SEZ6 SH3GL2 SLC16A5 SYN1 SYP SYT11 SYT4 TACSTD2 TAGLN3 TFF3 TGFBI TGFBR2 TLCD3B TMSB15A TMSB15B YAP1

Column: mmc9.xlsx-Table_S8-Benporath_ES1_PMID_30996127
Genes (359): AASS ABCE1 ACTA1 ACTC1 ACTN3 ADA2 ADAM23 ADD2 AEN AKIRIN1 ALPL AMD1 ANGEL2 AP1M2 ARL5B ATP1A2 AURKB AUTS2 AZIN1 BCL2L12 BIRC5 BMPR1A BOP1 BRIX1 BRWD1 BUB1 BUB1B BUB3 C1QBP CACHD1 CAMKV CAPRIN2 CASP3 CBS CBX5 CCAR1 CCNA2 CCNB1 CD24 CDC20 CDC25A CDC6 CDCA5 CDK1 CDT1 CEBPZ CER1 CHAF1A CHEK1 CHEK2 CHST7 CKMT1A CLDN6 CNMD CNTNAP2 COBL COCH CRABP1 CRABP2 CRMP1 CSE1L CTSC CXADR CYP26A1 CYP2S1 DBNDD1 DCLK1 DDX18 DDX21 DEK DHFR DIAPH2 DIDO1 DLG3 DLGAP5 DMKN DNA2 DNAJB6 DNMT3A DNMT3B DPPA4 DSCC1 DSG2 ECT2 EGLN3 ELOVL6 EPB41L4B EPCAM EPHA1 EPRS1 ERBB2 ERCC6L ESF1 ESRP1 ETV1 ETV4 EXOSC5 EXOSC9 FABP5 FANCL FEN1 FGF13 FGF2 FGFR1 FKBP5 FOXD3 FOXO1 FRAT2 FUBP1 FXR1 FZD5 FZD7 G3BP1 G3BP2 GABRA5 GABRB3 GAD1 GAL GART GDF3 GINS2 GINS4 GJA1 GLDC GMNN GNL3 GNPTAB GPC4 GPM6B GPR176 GPR19 GPRC5B HAS3 HELLS HESX1 HMGA1 HMGB3 HMMR HNRNPAB HOMER1 HPS3 HSPA4 HSPA8 HSPD1 IDO1 IFITM1 IGF2BP2 IGF2BP3 ILF3 ITPR3 JARID2 KAT7 KCNS3 KIF2C KIF4A KIF5C KIFC2 KLHL7 KLKB1 KPNA2 KRT8 L1TD1 LARP7 LCK LEFTY1 LGALS8 LGR4 LIN28A LRIG1 LRP8 LRRN1 LSR LYPLA1 M6PR MAD2L2 MAK16 MAL2 MAN2A1 MAP7 MAT2A MCM10 MCM2 MCM3 MCM4 MCM5 MCM6 MCM7 MDN1 MED14 MFGE8 MGST1 MICB MIS18A MIS18BP1 MRS2 MSH2 MSH6 MTA3 MTF2 MTHFD1 MTHFD2 MYO19 NAA15 NANOG NASP NCAPG2 NCAPH NDUFAF4 NFE2L3 NFYB NLGN4X NLN NMU NOC3L NODAL NOL11 NOLC1 NOP16 NOP56 NPM1 NPM3 NTHL1 NTS NUDT1 NUDT15 NUDT21 NUP107 NUP37 OAZ2 OIP5 OLFM1 ORC1 PAICS PAK1 PAK1IP1 PARP1 PASK PCDH1 PDCD2 PDK1 PFAS PIK3CB PIM2 PIMREG PIPOX PITPNC1 PLAAT3 PLCB3 PMAIP1 PNISR PNN PODXL POLE2 POLR3G POU5F1 PPM1B PPP2R1B PPP2R2B PRDM14 PRIM1 PRIM2 PRKD3 PRKX PRMT3 PROM1 PRPF40A PRPS1 PSIP1 PTPN2 PTPRZ1 PTTG1 PUS1 PUS7 PYCR2 RAB3B RABGAP1L RAD51AP1 RAD54B RAP1GAP2 RARRES2 RBBP8 RCC1L RCC2 RFC3 RFC4 RNF138 ROBO1 RPS24 RRAS2 RRM2 RRP15 RUVBL1 SALL1 SALL2 SALL4 SCGB3A2 SCNN1A SEMA6A SEPHS1 SERBP1 SFRP1 SFRP2 SINHCAF SIRT1 SLC13A3 SLC16A1 SLC29A1 SLC38A1 SLC39A10 SLC6A8 SLC7A3 SMS SNRPA SNRPN SORL1 SOX2 SPC25 SPRY4 SRA1 SRSF1 SRSF7 SSB ST6GAL1 SYNGR3 TCF7L1 TEAD4 TENT5B TERF1 TFAM TIA1 TMEFF1 TMEM177 TMPO TMX1 TNNT1 TNPO3 TRIM22 TRIM24 TTLL12 TUBB2B TUBB4B UGP2 UNG USO1 USP44 USP9X UTF1 VRTN VSNL1 WDHD1 WDR12 ZIC2 ZIC3 ZNF195 ZNF267 ZNF398 ZNF589 ZNF770 ZSCAN10

Column: mmc9.xlsx-Table_S8-Bhattacharya_hESC_PMID_30996127
Genes (86): ACTC1 ARL5B AURKB BRIX1 CACHD1 CALU CCNB1 CCNC CCT8 CDK1 CRABP1 CRABP2 CYP26A1 DDX21 DNTTIP1 DSG2 DTL EIF4A1 ELOVL6 EPRS1 FABP5 GAL GDF3 GJA1 GNL3 GSX1 HDAC2 HMGA1 HMGB2 HNRNPAB HSPA4 IDH1 IFITM1 IGF2BP2 IMPDH2 KIF4A KPNA2 KRT18 KRT8 LDHB LEFTY1 LIN28A LRRN1 MAD2L2 MGST1 MTHFD1 MTHFD2 NANOG NASP NME2 NPM1 PITX2 PODXL POU5F1 PPAT PSIP1 PSMA2 PSMA3 PTTG1 RCC2 RPL24 RPL4 RPL6 RPL7 RPLP0 RPS24 RSL24D1 SACK1D SEMA6A SEPHS1 SERPINH1 SET SFRP2 SLC16A1 SMS SNRPF SRSF7 SSB TK1 TNNT1 TPX2 TUBB TUBB6 ZNF117 ZNF257 ZNF43

Column: mmc9.xlsx-Table_S8-Smith_Human_Epithelial_ASC_PMID_30996127
Genes (49): ACSL4 ADCY3 ADISSP AKR1B1 ARHGAP25 CACHD1 CCNB1IP1 CDCA7 CDK6 DDX46 DNMT1 DSE FAM216A FBL FCHSD2 FGD1 GMPS GPX7 HELLS IKBIP ILF3 JAM3 KANK1 LGR6 NAP1L1 NASP NKRF NOL9 NOTCH4 NUP107 PFKM PKD2 PLTP POGLUT2 PRNP PTPN14 PTTG1 RANBP1 RCC2 SAMD5 SLC16A7 SLC41A1 SLCO3A1 SUPT16H TCOF1 TMEM201 TMEM237 USP31 VSNL1

Column: mmc9.xlsx-Table_S8-Shats_Consensus_PMID_30996127
Genes (80): ASPM ATAD2 BIRC5 BUB1 BUB1B CCNA2 CCNB1 CCNB2 CDC20 CDC7 CDKN3 CENPA CENPF CEP55 CIRBP CKS1B CKS2 CST3 DBF4 DTL ECT2 ESPL1 FBXO5 FEN1 FOXM1 GPSM2 GTPBP4 HMGB2 HMMR IGFBP4 IL6ST ISG20L2 KIF11 KIF14 KIF15 KIF20A KIF23 KIF2C KIF4A LAMB2 MAD2L1 MCAM MCM4 MCM6 MELK MSH2 MTIF2 NCAPG NCAPH NEK2 NUSAP1 OIP5 PAICS PBK PCLAF PDSS1 PRC1 PTTG1 PUS7 RACGAP1 RAD51 RAD51AP1 RCC1 RFC4 RRM2 SKP2 SMC2 SMC4 SNRPA1 SPTAN1 STMN1 TALDO1 TOP2A TPX2 TRIP13 TTC13 TTK UBE2C UCK2 ZWINT

Column: mmc9.xlsx-Table_S8-Palmer_Stemness_PMID_30996127
Genes (176): ABCG1 ACTRT3 ADH5 AFTPH ALX1 APLP1 ARHGDIB ARMC9 ARMCX2 ARRB2 ASCC3 ATP11C AUNIP BBS9 BCAT1 BCKDHB BMPR1A BOD1 BUB1B C14orf119 CCDC90B CCL26 CCNA2 CCNB1 CCNG1 CCR1 CD53 CDC123 CDC25A CDH6 CENPE CENPH CENPI CHEK2 CMBL CPSF3 CTSH CTSS DACT1 DCUN1D5 DDX1 DEPDC1B DHX15 DIAPH3 DIMT1 DLGAP5 DNMT3B DPH3 DTD1 EIF2AK4 EIF2B3 ERCC2 FANCB FGF2 FST FYB1 FZD2 GBE1 GDF3 GIMAP1 GIMAP5 GIMAP6 GIMAP7 GIMAP8 GNL2 GPR176 GPX8 H4C3 HAS2 HAT1 HAUS1 HAUS6 HDAC2 HDX HESX1 HLA-DMB HLA-DPA1 HLA-DQA1 HLA-DRB5 HMGA2 HTR7 IARS1 ICMT IGF2BP1 IL10RA INHBE IPO5 JUNB KIF11 KIF20A KIF23 KIF7 KMT2C LIN28B MCM10 MCM4 MCM6 MED20 MIS18A MLLT6 MMADHC MRPL3 MS4A7 MSH2 MSH6 MTHFD1L MTHFD2 MTREX MXI1 MYCN NDC80 NMNAT2 NPR3 NREP NUSAP1 ORC1 OSTC PAICS PDE4C PDHB PECAM1 PFAS PILRB PLAA PLRG1 POGLUT2 POLE2 PRIM1 PTPRC PUM3 RAB3B RAD1 RARS1 RARS2 RCSD1 RGCC RIOK2 ROR1 RPF2 RRAS2 RSAD2 RTRAF SAMM50 SAT1 SEC11A SIRAL1 SKP2 SLC24A1 SLC25A3 SMARCC2 SMIM20 SNRPD3 SNX8 SOHLH2 SPDL1 TARDBP TBC1D16 TBCE TET1 TEX10 TM2D2 TMEM273 TNFSF10 TRIM24 TRNT1 TRPC4 TSHZ2 UBE2K UBXN2A UGGT2 UTP6 XPOT XRCC5 XXYLT1 ZBTB20 ZKSCAN7

Column: mmc9.xlsx-Table_S8-Buffa_Hypoxia_PMID_20087356
Genes (49): ACOT7 ADM ALDOA ANKRD37 ANLN BNIP3 CA9 CDKN3 CHCHD2 CORO1C CTSV DDIT4 ENO1 ESRP1 GAPDH GPI HILPDA HK2 KIF20A KIF4A LDHA LRRC42 MAD2L2 MAP7D1 MCTS1 MIF MRGBP MRPL13 MRPL15 MRPS17 NDRG1 P4HA1 PFKP PGAM1 PGK1 PSMA7 PSRC1 SEC61G SHCBP1 SLC16A1 SLC25A32 SLC2A1 TPI1 TUBA1B TUBA1C TUBB6 UTP11 VEGFA YKT6

Column: mmc9.xlsx-Table_S8-Proliferating_Basal_Cells_PMID_33208946
Genes (377): ABHD16A ACOT7 ADGRG1 ADH7 ADSL AHCY AKR1B10 ANAPC5 ANLN ANP32B ANP32E AP2S1 AQP3 ARHGAP11A ARL6IP1 ASF1B ASPM ATAD2 ATAD5 ATP1B3 ATP5F1B ATP5MC3 ATXN10 AURKA AURKB BARD1 BCL11A BCL2L12 BCL7C BEND5 BIRC5 BRCA2 BTF3 BUB1 BUB1B BUD13 CALD1 CALML3 CARS2 CCDC34 CCNA2 CCNB1 CCNB2 CCT2 CD320 CDC20 CDC45 CDC6 CDCA2 CDCA3 CDCA4 CDCA5 CDCA7L CDH3 CDK1 CDK4 CDKN2C CDKN2D CDKN3 CDT1 CENPA CENPE CENPF CENPH CENPK CENPM CENPN CENPS CENPU CENPW CEP55 CHCHD3 CHEK1 CHEK2 CHTF18 CKAP2 CKAP2L CKMT1B CKS1B CKS2 CLCA2 CLMB CLN6 CLSPN COQ2 CSE1L CSTA CXCL14 CYC1 CYP2S1 DAPL1 DBF4 DCK DDB2 DDX39A DEFB1 DEK DEPDC1 DHFR DIAPH3 DLGAP5 DLK2 DNAJC9 DPYSL3 DSC3 DTYMK DUT E2F8 ECT2 EEF1B2 EEF1G EIF2D EIF3K ESCO2 EXOSC8 EZH2 FAM107A FAM111B FANCD2 FANCI FBL FBLN1 FEN1 FERMT1 FGFBP1 FOXM1 GAPDH GGH GINS2 GJB3 GMNN GOT1 GOT2 GPSM2 GPX2 GSS GSTM4 GTSE1 GUSB GYPC H1-1 H1-3 H1-4 H1-5 H2AX H2AZ1 H2AZ2 H4C3 HAUS1 HAUS4 HCAR2 HELLS HJURP HMGA1 HMGB1 HMGB2 HMGN1 HMGN2 HMGN5 HMMR HNRNPA1 HNRNPA2B1 HP1BP3 IGFBP6 IKBIP IL33 IMPDH2 ISLR ISYNA1 ITGB3BP JPT1 KCTD1 KIF11 KIF20A KIF20B KIF23 KIF2C KIF4A KIFC1 KNL1 KNSTRN KPNA2 KRT13 KRT15 KRT17 KRT19 KRT5 KRT6A LAD1 LARP6 LGALS7B LMNB1 LMNB2 LRRCC1 LSM4 LY6D MACROH2A1 MAD2L1 MCM3 MCM5 MCM6 MCM7 MDK MELK MGME1 MIS18A MIS18BP1 MKI67 MND1 MRPL37 MRPL51 MSH2 MTFP1 MTFR2 MTG1 MTHFD1 MXD3 MZT1 MZT2B NABP2 NAPRT NCAPD2 NCAPD3 NCAPG NCAPG2 NCAPH NDC80 NEK2 NMU NPM1 NPM3 NRM NSG1 NUCKS1 NUDT1 NUDT21 NUDT8 NUF2 NUP37 NUSAP1 OAF ORAI3 ORC6 PAFAH1B3 PAICS PARP2 PBK PCLAF PCNA PERP PHF19 PHGDH PIK3R1 PIMREG PITX1 PKM PKMYT1 PKP1 PLK1 PLP2 POC1A POLR1E POSTN PPIA PPIH PPP1CA PPP1CC PPP1R13L PPP5C PRC1 PRIM1 PRPF38B PRPS2 PRSS23 PTMA PTN PTTG1 PXMP2 RACGAP1 RACK1 RAD51 RAD51AP1 RAD51C RAN RANBP1 RASSF1 RASSF6 RBBP7 RCC1 REEP4 RFC2 RFC4 RFC5 RHNO1 RMI2 RNASEH2A RND3 RPA1 RPL10A RPL15 RPL28 RPL39L RPL4 RPLP0 RPLP1 RPS2 RPS5 RPS7 RPSA RRM1 RRM2 RUSC1 S100A2 SAC3D1 SACK1D SAE1 SERPINB13 SERPINB3 SERPINB4 SERPINB5 SGO1 SGO2 SHMT2 SKA2 SLC25A11 SLC25A5 SLC25A6 SMC2 SMC4 SNAI2 SNCA SNRNP40 SNRPA SNRPB SOX15 SPC25 SSRP1 STMN1 SUN2 TACC3 TCF19 TEX30 TFDP1 THOC3 TK1 TMEM106C TMEM237 TMPO TOP2A TP63 TPI1 TPM2 TPX2 TRIM59 TRIM7 TRIP13 TROAP TSKU TTK TUBA1B TUBB TUBG1 TYMS UACA UBE2C UBE2S UBE2T UHRF1 UQCRC1 UQCRH USP1 VRK1 YBX1 YEATS4 ZNF581 ZNF703 ZWINT
